Paper: PMC7270529
Source: Rummagene, which extracts columns of genes from supplementary tables. Genes are given as human symbols even where the study used another organism, and not in the table's order.

Column: main.nxml--Symbol
Caption: symbols, fold change, and log2 fold change are presented in Table 1, Table 2, **Table 3**  Comparative list of proteins in the “3hl vs 6 h BK treatment” experimental groupACTBACTN1ACSL3ALDH7A1ANXA1CSCOPB2CCDC47CYP51A1ESYT1GPD2GNASHSP90AA1HSP90AB1ITGB1LMNB1PTRFPHB2PTGS2PRMT1PPP1CARAB1ARANRTN4RPS17RPS7SCFD1SLC25A5SPTBN2TCP1TMPOTOMM70TM9SF2VDAC1
Genes (34): ACTN1, COPB2, ITGB1, SCFD1, SPTBN2, ACTB, HSP90AB1, RPS7, ACSL3, PPP1CA, ESYT1, CCDC47, TCP1, RAB1A, HSP90AA1, LMNB1, RAN, SLC25A5, CAVIN1, GPD2, PTGS2, CS, GNAS, CYP51A1, PHB2, RTN4, ALDH7A1, TOMM70, TM9SF2, VDAC1, TMPO, ANXA1, PRMT1, RPS17
